Paper: PMC8413311
Gene lists read by software from the paper's tables and supplementary files (Rummagene). Names were converted to human gene symbols, whatever the organism studied; row order is not kept.

Column: 41467_2021_25514_MOESM8_ESM.xlsx-One_SNP-LOCUS
Caption: those tested exhibited allelic effects on MPRA activity (Fig. 3b, black dots; Supplementary Data **6**)  Supplementary Data 6
Genes (34): ACHE, ADAMTS9, ADCY5, ADRA2A, ASB3, C3orf85, DNER, DUSP9, FAF1, HNF1A, IRS1, KCNJ11, KCNK16, KDM2B, MADD, MTNR1B, OSBPL1A, PEX5L, PLXNA4, PSMD6, RCCD1, RNF6, SDHAF4, SNX7, SPRY2, SRBD1, ST6GAL1, STARD10, TCERG1L, TCF7L2, TH, THADA, WWOX, ZBTB20

Column: 41467_2021_25514_MOESM8_ESM.xlsx-Two_SNP-LOCUS
Caption: those tested exhibited allelic effects on MPRA activity (Fig. 3b, black dots; Supplementary Data **6**)  Supplementary Data 6
Genes (17): ADCY5, AP3S2, ATP8B2, CDKAL1, CRY2, GRB10, JAZF1, KBTBD8, LARP6, NOTCH2, POU5F1, RHOU, SGCG, SLC30A8, SRR, TP53INP1, ZFAND3

Column: 41467_2021_25514_MOESM8_ESM.xlsx-Three_SNP-LOCUS
Caption: those tested exhibited allelic effects on MPRA activity (Fig. 3b, black dots; Supplementary Data **6**)  Supplementary Data 6
Genes (9): FADS1, FTO, MAP3K1, MPHOSPH9, MRPL33, RGS7, SLC35D3, SYK, WFS1

Column: 41467_2021_25514_MOESM9_ESM.xlsx-T2D_-_MotifBreakR-geneSymbol; 41467_2021_25514_MOESM9_ESM.xlsx-caQTL_-_MotifBreakR-geneSymbol
Caption: effects for 220 T2D-associated SNPs in 104 distinct association signals (Fig. 3a; Supplementary Data 5–**7**)  Supplementary Data 7
Genes (205): ARID3A, ARID5B, ARNT, ARNT2, ATF1, ATF3, ATF5, ATF6, BACH1, BHLHE40, BHLHE41, BMAL1, BPTF, BRCA1, CBFB, CDC5L, CEBPG, CEBPZ, CREB1, CREM, CTCF, CUX1, CXXC1, DBP, DDIT3, E2F1, E2F2, E2F3, E2F4, E2F5, E2F6, E2F7, E4F1, EGR1, ELF1, ELF2, ELF3, ELK1, ELK3, ELK4, ENO1, ESRRA, ESRRG, ETS2, ETV4, ETV5, FOS, FOSB, FOSL2, FOXA2, FOXJ2, FOXJ3, FOXM1, FOXO1, FOXO3, FOXO4, FOXP2, FUBP1, GABPA, GATA4, GLIS3, HBP1, HES1, HIF1A, HINFP, HIVEP1, HIVEP2, HLF, HLTF, HMGA1, HNF1A, HNF4A, HSF1, HSF2, INSM1, IRF1, IRF2, IRF3, IRF7, IRF9, ISL1, JUN, JUNB, JUND, KLF3, KLF4, KLF6, LHX2, MAF, MAFA, MAFG, MAFK, MAX, MAZ, MBD2, MECP2, MEF2A, MEF2D, MEIS1, MEIS2, MLXIPL, MTF1, MYBL2, MYC, MYCN, NEUROD1, NFAT5, NFATC3, NFE2L1, NFE2L2, NFIL3, NFKB1, NFKB2, NFYA, NFYB, NFYC, NKX2-2, NR1D1, NR1H2, NR2C1, NR2C2, NR2F6, NR3C1, NR4A1, NR4A2, NR6A1, NRF1, ONECUT2, PAX2, PAX5, PAX6, PBX1, PBX2, PBX3, PDX1, PKNOX1, PLAGL1, POU2F1, POU6F1, PPARD, PPARG, PURA, RARA, RARG, RBPJ, RELA, RELB, RFX1, RFX2, RFX3, RORA, RORC, RREB1, RXRA, RXRB, SMAD1, SMAD2, SMAD4, SMARCC1, SOX4, SP1, SP2, SP3, SP4, SREBF1, SREBF2, SRF, STAT1, STAT2, STAT3, STAT5A, STAT5B, STAT6, TBP, TCF12, TCF3, TCF4, TEAD1, TEF, TFAP4, TFCP2, TFDP1, TFE3, TFEB, TGIF1, THRA, TP53, UBP1, USF1, USF2, VDR, XBP1, YY1, ZBTB33, ZBTB4, ZBTB6, ZBTB7A, ZBTB7B, ZEB1, ZFHX3, ZFX, ZNF143, ZNF148, ZNF219, ZNF384

Column: 41467_2021_25514_MOESM9_ESM.xlsx-T2D_-_SNP2TFBS-TF_Motif_Disrupted
Caption: effects for 220 T2D-associated SNPs in 104 distinct association signals (Fig. 3a; Supplementary Data 5–**7**)  Supplementary Data 7
Genes (30): ARID3A, CEBPB, CTCF, E2F1, E2F3, E2F4, E2F6, EBF1, EGR1, EGR2, ESR2, FOSL1, FOSL2, FOXI1, FOXO3, HNF1B, MEF2A, MEF2C, NFATC2, NFYA, NFYB, NHLH1, RFX5, SOX10, SP2, SRF, TFAP2C, YY1, ZNF263, ZNF354C

Column: 41467_2021_25514_MOESM9_ESM.xlsx-caQTL_-_SNP2TFBS-TF_Motif_Disrupted
Caption: effects for 220 T2D-associated SNPs in 104 distinct association signals (Fig. 3a; Supplementary Data 5–**7**)  Supplementary Data 7
Genes (70): ARID3A, CREB1, CTCF, DUX4, E2F3, E2F6, EBF1, EGR1, EGR2, EHF, ELF1, ELK4, ESR1, FEV, FLI1, FOS, FOSL1, FOSL2, FOXA1, FOXD1, FOXF2, FOXI1, FOXL1, FOXO3, FOXP1, FOXP2, GABPA, HNF1A, HNF1B, HNF4A, HNF4G, HSF1, INSM1, IRF1, JUN, JUNB, JUND, KLF5, MAFF, MAFK, NFATC2, NFIC, NFKB1, NFYA, NFYB, NKX3-1, NR2C2, NR2F1, NRF1, PAX5, POU2F2, PRDM1, REL, RELA, RFX2, RFX5, SOX10, SP1, SP2, SPIB, SREBF1, STAT1, STAT3, TCF7L2, TFAP2C, TP63, USF1, USF2, YY1, ZNF263
